Paper: PMC4324355
Gene lists read by software from the paper's tables and supplementary files (Rummagene). Names were converted to human gene symbols, whatever the organism studied; row order is not kept.

Column: v1.xml-Table_1-Gene
Genes (14): ANO1 ATP10A CMKLR2 DLGAP2 GLIS3 GRB10 KCNQ1 MAGI2 NTM PHACTR2 SLC22A2 WT1 ZC3H12C ZNF331
